Source: Rummagene, which extracts columns of genes from supplementary tables. Genes are given as human symbols even where the study used another organism, and not in the table's order.

Genes (6): CD163, GAPDH, IL10, IL6, MRC1, NOS2
Column: sj-docx-1-tej-10.1177_20417314241231452.docx-0-gene

Genes (5): GAPDH, NOS3, PECAM1, PGF, VEGFA
Column: sj-docx-1-tej-10.1177_20417314241231452.docx-2-gene

Paper: PMC10868507
